Paper: PMC7519567
Source: Rummagene, which extracts columns of genes from supplementary tables. Genes are given as human symbols even where the study used another organism, and not in the table's order.

Column: 12957_2020_Article_2026.nxml--ID
Caption: For the 4**2**  The important prognostic feature DEGs screened by Logit modelUBE2L6ABCA3MAP2K6IL1RNFOXJ1CCL22APC2TRPM2KCNIP3MRPL13
Genes (10): ABCA3, APC2, CCL22, FOXJ1, IL1RN, KCNIP3, MAP2K6, MRPL13, TRPM2, UBE2L6
